Paper: PMC4503669
Source: Rummagene, which extracts columns of genes from supplementary tables. Genes are given as human symbols even where the study used another organism, and not in the table's order.

Column: pone.0132767.s008.xlsx-Hits_in_Bi-miR-34a_PDs-Unnamed_2
Caption: miR-34a’s role in regulating p53 function, we analyzed how many annotated p53 network genes (**S3 Table**)  Analysis of p53 network genes, compiled from p53 Knowledgebase, in Biot-miR-34a pull-downs.(XLSX)  Click here for additional data file
Genes (52): ATM, BCL2L1, BTG2, CABLES1, CCNA2, CCNG2, CDKN2A, CREB1, CTSD, EGFR, EP400, FOS, GDF15, GSK3B, GTF2H1, HDAC1, HIPK2, HTT, HUWE1, KAT2B, KLF4, MAPK1, MAPK3, MAPK8, MDM4, MET, MTA2, MUC1, NOS3, PAX2, PAX8, PCBP4, PPP1R13L, PRKACA, PRKDC, PTTG1, SCD, SENP1, SERPINB5, SIRT1, SP1, TAF1C, TAF9, TFAP2A, TGFA, TNFRSF10B, TP53, TP53BP2, UBE2I, USF1, YY1, ZNF148

Column: pone.0132767.s010.xlsx-Primers_for_mRNA_qRT-PCR-SYMBOL
Caption: SYBR Green FastMix (Quanta) on a BioRad CFX96 with qRT-PCR primers from PrimerBank [65] (**S5 Table**)  List of qRT-PCR primers.(XLSX)  Click here for additional data file
Genes (20): BAX, BTG2, CDK4, CDK6, CDKN1A, CTSD, FAS, GADD45A, HDAC1, KLF4, MDM2, MDM4, MTA2, SCD, SDHA, SENP1, SIRT1, TP53INP1, UBC, YY1

Column: pone.0132767.s006.xlsx-miR-34_down-regulated_genes-Genes_down-regulated_by_miR-34_over-expression_in_HCT116_cells
Caption: relative to miRNA control after miR-34a, miR-34b or miR-34c overexpression, respectively (Fig 2A and **S1 Table**)  Genes down-regulated by miR-34 over-expression in HCT116 cells.(XLSX)  Click here for additional data file
Genes (406): ABHD17B, ACTR1A, ADAM15, ADK, AEBP2, ANKRD36B, ANXA10, ANXA11, AP1M1, ARAF, ARHGAP1, ARHGAP11B, ARHGDIB, ARID2, ARL3, ARL8B, ARPP19, ARRDC3, ATF1, ATG12, ATMIN, AUNIP, AXL, B3GALNT1, B4GALT3, BARD1, BCL2, BIRC5, BMP7, BMP8B, BPNT2, BROX, C2CD5, C2orf69, C4orf46, C6orf47, CABLES2, CALCOCO2, CARHSP1, CASP2, CCDC71, CCNA2, CD68, CDC23, CDC42EP1, CDC42SE2, CDC45, CDC7, CDCA4, CDCA5, CDCA7, CDK4, CDK6, CDT1, CENPL, CENPU, CEP152, CEP55, CERS6, CHAF1A, CHD1, CHEK1, CHRNA5, CHST12, CKAP2, COBLL1, COLGALT1, CPOX, CPSF6, CRIP2, CTCFL, CTDSP1, CTDSP2, CTDSPL, CTSB, CYBRD1, CYP1B1, CYREN, DBR1, DCBLD1, DCLRE1A, DDX10, DEK, DEPDC1B, DGAT1, DHFR, DHRS13, DHX40, DIPK1A, DIPK2A, DNAJB9, DNASE2, DNM1L, DONSON, DPH6, DPYSL4, DRD4, DSCC1, DSN1, DTD2, DTL, DUSP19, DUT, E2F2, E2F3, E2F5, E2F8, EID1, EIF2S2, ELAVL1, ELFN2, ERLIN1, EVI5L, EXO1, EXOSC6, FAM111A, FAM120AOS, FAM167A, FAM171A1, FAM204A, FANCC, FANCG, FANCI, FBXO5, FEM1A, FEN1, FERMT2, FICD, FLOT2, FNDC3B, FOSL1, FOXN2, FOXN3, FUBP1, GCH1, GINM1, GINS2, GINS3, GINS4, GK5, GLRX5, GMEB1, GMNN, GNA12, GNB1L, GNPDA1, GOLPH3L, GORASP2, GRN, GTSE1, H2AC17, H2AZ2, HASPIN, HDAC1, HECTD3, HELLS, HMGB2, HMGN4, HMMR, HNRNPH2, HP1BP3, HSD17B6, HYPK, ID1, ID3, IFIT5, IGSF3, IL17RB, IMPDH1, IRX3, ISY1, JADE2, JPH1, JPT1, KCNMB4, KCTD6, KIF11, KIF15, KLF4, KLHDC3, KLHL23, L2HGDH, LARP1B, LBR, LHX2, LLPH, LMAN2L, LPAR1, LPAR3, LPGAT1, LRP3, LRRC26, LRRC8A, LRRC8C, LRRC8D, LXN, LYPD6, MAOA, MAP2K1, MAP3K20, MAPK1IP1L, MAPT, MASTL, MBD3, MBTD1, MCM10, MCM2, MCM3, MCMBP, MDM4, MED16, MET, METAP1, MEX3C, MIS12, MKX, MPP2, MPV17L2, MSTO1, MTDH, MTMR9, MYB, NAA60, NAGPA, NAPEPLD, NBPF8, NDC1, NEK7, NETO2, NFYC, NIBAN1, NKD2, NKX3-1, NOL9, NQO1, NR1D2, NUMBL, NUP210, OBI1, OGFRL1, ORC1, P3H2, PABIR2, PALLD, PBK, PCGF2, PCOLCE2, PCYOX1, PEA15, PEF1, PGAP4, PGRMC2, PHF19, PIGC, PKN2, PKP4, PLEKHA1, PLIN5, PLOD1, POFUT4, POLDIP2, POLQ, POM121C, PPP1R11, PPP1R9A, PRKCQ, PRNP, PRR11, PSMC3IP, PSMD5, PSME3, PTP4A2, PURB, QDPR, QRFPR, R3HDM1, RAD23B, RAD51, RAD51AP1, RAD54L, RAP1GAP, RASA2, RAVER2, RBBP5, RBBP7, RBM14, RBM38, RBPMS2, RDH11, REEP3, RFC3, RHEBL1, RHNO1, RHOBTB3, RLIG1, RNF138, RNF182, RPIA, RRAGC, RRAS, RTL8A, RTL8C, RTN4R, RUSF1, S100A2, SAC3D1, SACK1D, SAR1A, SCMH1, SCML2, SDAD1, SELENOH, SH3GL1, SHROOM4, SIRT1, SIX5, SLC16A14, SLC25A36, SLC30A3, SLC35G2, SLC38A1, SLC39A8, SLC43A2, SLC44A2, SNRPD3, SP4, SPC24, SPC25, SPIN4, SRP72, STK16, STK39, STOX1, STRAP, SURF4, SUV39H1, SYT1, TACSTD2, TAF5, TBC1D13, TBC1D2, TEDC1, TESK1, TFDP2, TGIF2, THAP12, THEM6, TICAM2, TIFA, TK1, TLK1, TM9SF3, TMED7, TMEM106A, TMEM109, TMEM165, TMEM200A, TMEM33, TMEM70, TMSB15A, TMUB1, TNFAIP8, TNPO1, TOP3A, TOR1AIP2, TOR2A, TOX2, TRIB3, TSEN15, TSKU, TSPAN14, TTC19, TUBB, TUBGCP4, TWSG1, TXNDC15, UBE2Q2, UBP1, UBXN2B, UBXN7, ULBP2, UNG, USP1, USP38, USP49, VCL, VHL, VPS26A, VPS26C, VPS4A, WDHD1, WDR76, WSB2, XBP1, ZBED8, ZHX2, ZNF121, ZNF148, ZNF213, ZNF281, ZNF358, ZNF367, ZNF594, ZNF664, ZNF670, ZNF684

Column: pone.0132767.s006.xlsx-miR-34_down-regulated_genes-Unnamed_3
Genes (136): ACTR1A, API5, ARAF, ARHGAP1, ARL3, ARL5B, ATP1B3, ATP6V0E1, AZI2, B4GALT3, BMP7, BPNT2, C2orf69, CAMKMT, CAPN2, CAV1, CCDC59, CCN1, CCN2, CDCA7, CDK19, CDK4, CDK6, CEBPG, CEP55, CHRAC1, CHST12, CRIP2, CTSB, DCBLD1, DENND10, DENND6A, DHX40, DNASE2, DNM1L, DTL, DUT, E2F3, E2F5, ELAVL1, ERLIN1, ERO1A, FAM171A1, FEM1A, FERMT2, FGFRL1, FNDC3B, GFM1, GINM1, GINS3, GNB1L, GNPDA1, GPT2, HMBS, HMGN4, HSD17B10, HSPA5, HYPK, JPT1, KIF1C, LITAF, LONRF1, LRRC26, LRRC58, LSM10, LZTFL1, MAK16, MAPK1IP1L, MCM3, MDM4, MET, MEX3C, MIEF1, MTDH, MTMR6, MYB, NAA50, NDC1, NIBAN1, PARN, PCGF2, PCK2, PCOLCE2, PHGDH, PITPNA, PLEKHA1, PPP1R11, PRSS8, PSME3, PTPRG, PURB, PXDN, QDPR, RAB31, RAVER2, RBM14, RBSN, REEP5, RPIA, SDAD1, SINHCAF, SKP1, SLC25A13, SLC38A1, SNRPD3, STK39, STRAP, TACSTD2, THAP12, THBS1, THEM6, TM2D2, TM4SF18, TMEM243, TMEM70, TNFRSF12A, TPBG, TRIB3, TSKU, TUFT1, UBQLN2, USP3, USP49, VAMP3, VCL, VPS26A, VPS36, WNT3A, XBP1, XRCC6, ZC3H15, ZNF121, ZNF148, ZNF486, ZNF594, ZZZ3

Column: pone.0132767.s006.xlsx-miR-34_down-regulated_genes-Unnamed_6
Genes (29): ARL3, AXL, CCNF, CDK6, CHD1, CTDSP2, E2F3, FERMT2, FNDC3B, GINS3, HASPIN, ITGA5, LAMC1, LRRC47, MARCKS, NEK2, NIBAN1, PANX2, RAP2A, RFX7, SLC44A2, STRADB, SUV39H1, TGIF2, THBS1, TMEM200A, UBA6, USP12, VCAN
